Source: Rummagene, which extracts columns of genes from supplementary tables. Genes are given as human symbols even where the study used another organism, and not in the table's order.

Genes (985): ABCA1, ABCB1, ABCC4, ABCG1, ABHD17C, ABHD3, ABR, ABTB3, ACSL4, ACSM3, ACTB, ACTG1, ACY3, ADAM19, ADAM28, ADARB1, ADGRB3, ADGRE2, ADGRE5, ADGRG5, ADGRG6, AFF3, AHCYL2, AHNAK, AHR, AIG1, AKAP13, AKAP6, AKR1C3, ALCAM, ALDH1A1, ALDH2, ALOX5AP, AMMECR1, ANGPT1, ANK3, ANKRD6, ANLN, ANP32E, ANTXR2, ANXA1, ANXA2, AOAH, AP1S3, APOLD1, APP, AREG, ARHGAP10, ARHGAP11A, ARHGAP11B, ARHGAP21, ARHGAP25, ARHGAP26, ARHGAP31, ARHGAP32, ARHGAP42, ARID5B, ARL15, ARL4C, ARL6IP1, ARSI, ASAP1, ASPM, ATAD2, ATAD5, ATF3, ATF7IP2, ATP10A, ATP10D, ATP11A, ATP2B1, ATP2C1, ATP5IF1, ATP5MC1, ATP5MC3, ATP8B4, AURKB, AUTS2, AVP, BAALC, BACH2, BAHCC1, BANK1, BARD1, BASP1, BBS9, BCAR3, BCL2, BHLHE40, BID, BIRC5, BLM, BLNK, BLVRB, BMP2K, BOLA3, BRCA1, BRCA2, BRIP1, BTG2, BUB1, BUB1B, C12orf75, C1QBP, C1QTNF4, CABLES1, CACNB2, CACNB4, CACYBP, CALCRL, CALM2, CALN1, CALR, CAMK1D, CAMK2D, CAMKMT, CARD11, CARMIL1, CASK, CAST, CAT, CCDC112, CCDC150, CCDC200, CCDC50, CCDC7, CCNA2, CCNB1, CCNB2, CCND3, CCNE2, CCSER1, CCT5, CCT6A, CD44, CD48, CD52, CD63, CD69, CD74, CD79A, CD79B, CD83, CD96, CDC25C, CDC42BPA, CDC45, CDC6, CDCA2, CDCA4, CDCA5, CDCA8, CDK1, CDK4, CDKN1A, CDKN2D, CDKN3, CDR2, CDT1, CEBPB, CELF2, CENPA, CENPE, CENPF, CENPH, CENPK, CENPM, CENPN, CENPP, CENPU, CENPW, CENPX, CEP112, CEP128, CEP152, CHAF1A, CHEK1, CHRM3, CHST11, CIB2, CIITA, CIP2A, CIT, CITED2, CITED4, CKAP2L, CKS1B, CKS2, CLEC11A, CLNK, CLSPN, CMTM8, CNTNAP2, COBLL1, COL24A1, CORO1A, COTL1, CPED1, CPPED1, CPQ, CPVL, CRACD, CRADD, CRHBP, CRIM1, CRIP1, CRPPA, CRYBG1, CSF3R, CSGALNACT1, CSKMT, CST3, CTDSPL, CTNNAL1, CTNNBL1, CTSZ, CUBN, CXCR4, CYB5D2, CYBA, CYBB, CYRIA, CYTH3, CYTH4, CYTL1, DAAM1, DACH1, DAD1, DAPP1, DDI2, DDIT4, DENND1A, DGKD, DHFR, DHRS3, DIAPH2, DIAPH3, DISC1, DLG2, DLGAP5, DNA2, DNAH14, DNAJA4, DNAJC9, DNMT1, DNPH1, DNTT, DOCK1, DOCK10, DOCK3, DOCK4, DOCK5, DPH6, DPP10, DSCC1, DST, DTL, DTWD2, DTX4, DTYMK, DUSP1, DUSP2, DUSP4, DUSP5, DUSP6, DUT, DYNC2H1, DYNLL1, E2F1, E2F7, E2F8, EBF1, ECE1, ECT2, EEF1B2, EEPD1, EIF3A, EIF5A, ELL2, ELMO1, ELOVL6, ELP4, EMILIN2, EMP1, EMP3, ENPP2, EPB41L2, EPB41L3, EPSTI1, EREG, ERG, ESR1, ETV3, ETV6, EXO1, EXOC6B, EXT1, FABP5, FAM107B, FAM111B, FAM13A, FANCA, FANCC, FANCD2, FANCI, FAT3, FBXL13, FBXL20, FBXO5, FBXW7, FCER1G, FCGRT, FCHSD2, FECH, FEN1, FER, FERMT3, FGFR1, FHIT, FHL1, FIGN, FKBP4, FLT3, FNDC3B, FOS, FOSB, FOSL1, FOSL2, FOXM1, FOXO1, FRY, FTH1, FYB1, GADD45A, GADD45B, GALC, GALNT3, GAPDH, GAS2, GAS7, GCNT2, GFRA1, GINS2, GLRX, GLRX5, GLUL, GMNN, GNAI1, GNG11, GNG2, GNG7, GPC5, GPHN, GPR137C, GPR183, GPRIN3, GRAMD1B, GRB10, GRK3, GSN, GSTP1, GTSE1, GTSF1, GYPC, H1-0, H1-10, H1-2, H1-3, H1-4, H1-5, H2AC11, H2AC12, H2AC13, H2AC14, H2AC16, H2AC17, H2AC20, H2AC6, H2AX, H2AZ1, H2BC9, H3-3B, H3C10, H3C2, H3C4, H3C7, H3C8, H4C3, H4C8, HBB, HBD, HCST, HDAC9, HEBP1, HELLS, HERPUD1, HGF, HIP1, HIVEP3, HJURP, HLA-DPA1, HLA-DPB1, HLA-DQA1, HLA-DQB1, HLA-DRA, HLA-DRB1, HLTF, HMBS, HMGA1, HMGB1, HMGB2, HMGN2, HMGN5, HMMR, HNRNPA2B1, HNRNPAB, HOPX, HS3ST1, HSP90AA1, HSP90AB1, HSP90B1, HSPA5, HSPA8, HSPD1, HSPE1, HSPH1, ICAM1, ID2, IER2, IFI6, IFIT2, IFITM3, IGF2R, IGFBP7, IGLL1, IL1RAP, IL2RA, IMMP2L, INCENP, INPP4B, IQCJ-SCHIP1, IRF1, IRF4, IRF8, ISG15, ISOC2, ITGA9, ITGAL, ITGB2, ITGB7, ITGB8, ITM2C, ITPR2, JAM3, JAML, JCHAIN, JUN, JUNB, KCNE5, KCNQ5, KHDRBS2, KIAA0825, KIAA1328, KIAA1958, KIF11, KIF14, KIF15, KIF20B, KIF23, KIF26B, KIF2C, KIF4A, KIFC1, KIT, KLF2, KLF6, KLHL13, KLRB1, KNL1, KSR1, KYNU, L3MBTL4, LCP1, LDHA, LDLRAD4, LEPR, LGALS1, LGMN, LHFPL6, LIG1, LITAF, LMNA, LMNB1, LMO4, LPAR1, LPCAT3, LRIG1, LRMDA, LRRC26, LRRC75A, LRRC8C, LSAMP, LSP1, LST1, LTB, LY86, LYN, LYZ, MACC1, MAD2L1, MAFF, MALRD1, MALT1, MAML2, MAN1A1, MANF, MAP2K1, MAP2K2, MAP3K8, MARCHF3, MARCKS, MARCKSL1, MAST4, MASTL, MB21D2, MBOAT2, MCL1, MCM3, MCM4, MCM5, MCM6, MCM7, MCTP1, MCTP2, MDFIC, MDK, MDM2, MECOM, MED12L, MEF2A, MEF2C, MEIS1, MELK, MGST1, MICAL2, MICOS10, MIF, MKI67, MLLT3, MME, MMRN1, MMS22L, MND1, MOB1B, MOB3B, MOK, MPC2, MPO, MPP7, MPST, MRPL12, MRPS34, MT-CO2, MT-CO3, MT-ND5, MT2A, MTHFD1L, MXD3, MYADM, MYBL2, MYH10, MYLK, MYO1D, MYO1E, MYO1F, MZB1, NAA38, NAALADL2, NAMPT, NASP, NBEA, NCALD, NCAPG, NCAPG2, NCAPH, NDC80, NDUFS5, NEDD4L, NEDD9, NEGR1, NEK10, NFIA, NFIL3, NFKB1, NFKBIA, NFKBIZ, NHSL1, NIBAN1, NIBAN3, NKAIN2, NKG7, NME1, NME4, NOP10, NPDC1, NPTX2, NR4A1, NR4A2, NR4A3, NRG4, NRGN, NUCKS1, NUCLEOLIN, NUF2, NUSAP1, ODC1, ORC1, ORC6, OSBPL3, OTULINL, P2RY14, P2RY8, PA2G4, PACSIN1, PAG1, PALD1, PALLD, PALM2AKAP2, PAM, PARD3, PARP8, PBX1, PCBP3, PCDH9, PCED1B, PCLAF, PCNA, PDE3B, PDE4A, PDE4B, PDE4D, PDE5A, PDE7A, PDIA6, PDLIM1, PDLIM5, PDZD8, PEAK1, PECAM1, PFN1, PHGDH, PHTF1, PIK3AP1, PIK3CD, PIK3R1, PIK3R5, PIP4K2A, PITPNC1, PKIA, PKM, PLAC8, PLAGL1, PLAUR, PLCB1, PLCB4, PLD1, PLD4, PLEK, PLIN2, PLXDC2, PMAIP1, POLA1, POLE, POLE2, POLQ, POLR2L, POU2F2, PPIA, PPIF, PPM1H, PPM1L, PPP1R12B, PPP1R14C, PPP1R16B, PPP2R2B, PPP2R3A, PRAG1, PRAM1, PRC1, PRDX1, PRDX2, PRELID1, PRIM2, PRKAR2B, PRKCB, PRKCE, PRKDC, PRKG1, PRKN, PROM1, PRR11, PRR16, PRSS2, PRSS57, PSTPIP2, PTK2, PTMA, PTMS, PTPRD, PTPRE, PTPRK, PTPRM, PTTG1, PUDP, QTMAN, RAB11FIP1, RAB27B, RAB31, RAB32, RACGAP1, RAD51, RAD51AP1, RAD51B, RAN, RANBP1, RANBP17, RAP1GAP2, RAPGEF1, RASA3, RASD1, RBL1, RBM47, RBPMS, RCAN3, RCSD1, RETREG1, REXO2, RFX2, RFX3, RFX8, RGCC, RGS1, RGS2, RHBDL3, RIF1, RIPOR3, RNF130, RNF150, RNF220, RNLS, RORB, RPL22L1, RPS6KA2, RPS6KA5, RRM1, RRM2, RTKN2, RTTN, RUNX2, RUNX3, RXFP1, S100A11, S100A4, S100A6, S100Z, SAE1, SAMD12, SAMD4A, SAMHD1, SAMSN1, SAT1, SBF2, SCD5, SCML4, SCN3A, SCPEP1, SDF2L1, SDK2, SEC24D, SEL1L3, SELL, SEMA3C, SEMA4D, SERPINB1, SERPINB8, SERPINB9, SERPINE2, SETBP1, SFMBT2, SGPP1, SH3BGRL3, SH3BP5, SH3RF3, SHCBP1, SHD, SIPA1L1, SKA3, SKI, SLA, SLC12A6, SLC15A4, SLC22A15, SLC2A13, SLC2A3, SLC2A5, SLC38A1, SLC39A11, SLC39A8, SLC41A2, SLC43A2, SLC44A1, SLC66A2, SLC7A5, SLC9A9, SLCO3A1, SLCO5A1, SMC1A, SMC2, SMC4, SMIM14, SMIM24, SMYD3, SNCA, SNRPG, SNTB1, SOCS3, SOD1, SORL1, SOS1, SOX4, SPC24, SPC25, SPECC1, SPI1, SPIB, SPINK2, SPIRE1, SPNS3, SPOCK3, SPON1, SPRED1, SPRED2, SPSB1, SRGAP3, SRGN, SRM, SSX2IP, ST3GAL6, ST6GALNAC3, ST8SIA6, STARD9, STAT1, STAT4, STIL, STK32B, STK33, STMN1, STXBP5, SULF2, SUMF1, SUPT16H, SUPT3H, SVIL, SYN3, SYNGR1, SYTL3, TACC3, TAF4B, TAFA2, TAMALIN, TANC1, TANC2, TASL, TBC1D32, TCF4, TCF7L2, TENT5A, TESC, TEX14, TFDP1, TFPI, TFRC, TGFB1, TGFBR2, TIAM1, TIGAR, TIMP1, TIPARP, TK1, TLE1, TLE4, TMEM117, TMEM131L, TMEM141, TMEM14B, TMEM14C, TMEM164, TMEM200A, TMPO, TMSB10, TMSB4X, TMTC2, TNFAIP3, TNFAIP8, TNFRSF10C, TNFRSF18, TNFRSF21, TNFRSF4, TNFSF13B, TNIK, TNNI2, TOMM40, TOP2A, TOX, TOX2, TPI1, TPK1, TPM4, TPST1, TPX2, TRERF1, TRH, TRIB2, TRIM24, TSC22D3, TSPAN14, TSPOAP1, TTC27, TTC28, TTC7A, TTK, TTN, TUBA1A, TUBA1B, TUBA1C, TUBB, TUBB4B, TUBB6, TXNIP, TYMS, TYROBP, UBAC1, UBASH3B, UBE2C, UBE2E2, UBE2S, UGCG, UHRF1, UROD, UST, VASP, VCL, VIM, VPREB1, VWDE, WDFY3, WDHD1, WDR49, WDR62, WDR76, WRN, WWOX, XKR6, XRCC2, YBX1, ZBTB20, ZC3H12B, ZC4H2, ZCCHC7, ZEB1, ZEB2, ZFP36, ZFP36L1, ZFP36L2, ZFYVE28, ZGRF1, ZHX3, ZMYND8, ZNF331, ZNF367, ZNF438, ZNF704, ZNF804A, ZSWIM5, ZWINT
Column: 41588_2026_2751_MOESM4_ESM.xlsx-Table_S22_-_DEA_MLP_Baseline-Supplementary_Table_22_Differential_Gene_Expression_Analysis_-Baseline_MUT_vs_Baseline_WT

Genes (945): ABCA1, ABCB1, ABCC4, ABCC5, ABCG1, ABHD17C, ABHD3, ABR, ABTB2, ABTB3, ACSL4, ACSM3, ACTB, ACTG1, ACTN1, ADAM28, ADARB1, ADCY9, ADGRE2, ADGRE5, AFF2, AFF3, AHCYL2, AHNAK, AHR, AIG1, AKAP13, ALCAM, ALDH1A1, ALDH2, ALOX5AP, AMMECR1, ANKH, ANKRD6, ANLN, ANO5, ANP32E, ANTXR2, ANXA1, ANXA2, AOAH, AP1S3, APBB2, APP, AREG, ARHGAP10, ARHGAP11A, ARHGAP11B, ARHGAP21, ARHGAP25, ARHGAP26, ARHGAP31, ARHGAP32, ARID5B, ARL15, ARL4C, ARL6IP1, ARSI, ASAP1, ASPM, ATAD2, ATAD5, ATF3, ATF7IP2, ATP10A, ATP10D, ATP11A, ATP2B1, ATP2C1, ATP5IF1, ATP5MC1, ATP5MC3, ATP8B4, AURKB, AUTS2, AZU1, BAALC, BACH2, BAHCC1, BARD1, BASP1, BCAR3, BCL2, BHLHE40, BICC1, BID, BIRC5, BLM, BLVRB, BMP2K, BOLA3, BRCA1, BRCA2, BRIP1, BTG2, BUB1, BUB1B, C12orf75, C1QBP, C1QTNF4, CABLES1, CACNB4, CACYBP, CALCRL, CALM2, CALN1, CALR, CAMK1D, CAMK2D, CAMKMT, CARD11, CARMIL1, CASK, CAST, CAT, CCDC112, CCDC200, CCDC50, CCNA2, CCNB2, CCND3, CCNE2, CCSER1, CCT5, CCT6A, CD44, CD48, CD63, CD69, CD74, CD79B, CD83, CD86, CDC25C, CDC42BPA, CDC45, CDC6, CDCA4, CDCA5, CDK1, CDK4, CDKN1A, CDKN1C, CDKN2D, CDKN3, CDR2, CDT1, CEBPA, CEBPB, CEBPD, CELF2, CENPA, CENPE, CENPF, CENPH, CENPK, CENPM, CENPN, CENPP, CENPU, CENPW, CENPX, CEP128, CEP152, CES1, CFD, CHAF1A, CHEK1, CHST11, CIITA, CIP2A, CIT, CITED2, CITED4, CKB, CKS1B, CKS2, CLDN10, CLEC11A, CLEC12A, CLEC7A, CLSPN, CLU, CNKSR3, COL23A1, COL24A1, CORO1A, COTL1, CPA3, CPM, CPPED1, CPQ, CPVL, CRACD, CRADD, CREB5, CRIM1, CRIP1, CRYBG1, CSF2RA, CSF2RB, CSF3R, CSGALNACT1, CSKMT, CST3, CST7, CSTA, CTDSPL, CTNNAL1, CTNNBL1, CTSG, CTSH, CTSZ, CXCL8, CXCR4, CYBA, CYBB, CYP7B1, CYRIA, CYTH3, CYTH4, CYTL1, DAAM1, DACH1, DAD1, DAPP1, DDI2, DDIT4, DENND1A, DGKD, DHFR, DHRS3, DIAPH2, DIAPH3, DISC1, DIXDC1, DNA2, DNAH14, DNAJA4, DNAJC9, DNM3, DNMT1, DNPH1, DOCK1, DOCK10, DOCK4, DOCK5, DPH6, DPYSL3, DST, DTL, DTNA, DTWD2, DTYMK, DUSP1, DUSP2, DUSP6, DUT, DYNLL1, E2F1, ECE1, ECT2, EEF1B2, EEPD1, EGR1, EIF3A, EIF5A, ELANE, ELL2, ELMO1, ELOVL6, ELP4, EMILIN2, EMP1, EMP3, ENPP2, ENTPD1, EPB41L2, EPB41L3, EPS8, EPSTI1, EREG, ERG, ESR1, ETV3, ETV6, EVI5, EXO1, EXOC6B, EXT1, F13A1, FABP5, FAM107B, FAM13A, FAM20C, FANCA, FANCC, FANCD2, FANCI, FBN2, FBXL20, FBXW7, FCER1G, FCGR2A, FCGRT, FCHSD2, FEN1, FER, FERMT3, FGD4, FGFR1, FGR, FHIT, FHL1, FKBP4, FLT3, FNDC3B, FOS, FOSB, FOSL1, FOSL2, FOXO1, FRY, FTH1, FXN, FYB1, GADD45A, GADD45B, GALC, GALNT14, GALNT3, GAPDH, GAS7, GCNT2, GINS2, GLRX, GLRX5, GLT1D1, GLUL, GMNN, GNAI1, GNG2, GNG7, GPAT3, GPHN, GPR183, GPRIN3, GRAMD1B, GRB10, GRK3, GRK5, GSN, GSTP1, GTSF1, GYPC, H1-0, H1-10, H1-2, H1-3, H1-4, H1-5, H2AC11, H2AC12, H2AC16, H2AC17, H2AC20, H2AC6, H2AX, H2AZ1, H3-3B, H3C2, H3C4, H3C8, H4C3, HAVCR2, HBB, HBEGF, HCK, HCST, HDAC9, HEBP1, HELLS, HERPUD1, HGF, HIP1, HIVEP3, HLA-DPA1, HLA-DPB1, HLA-DQA1, HLA-DQB1, HLA-DRA, HLA-DRB1, HLTF, HMBS, HMGA1, HMGB1, HMGB2, HMGN2, HMGN5, HNRNPA2B1, HNRNPAB, HRH2, HSP90AA1, HSP90AB1, HSP90B1, HSPA1A, HSPA5, HSPA8, HSPD1, HSPE1, HSPH1, ICAM1, ID1, ID2, IER2, IER3, IFI30, IFI6, IFITM3, IGF2R, IGFBP2, IGFBP7, IGLL1, IGSF6, IL10RA, IL1RAP, IMMP2L, IQCJ-SCHIP1, IRF1, IRF8, ISG15, ISOC2, ITGA9, ITGAL, ITGAX, ITGB2, ITGB8, ITM2C, ITPR2, ITSN1, JAZF1, JUN, JUNB, KCNE5, KCNQ5, KIAA1328, KIAA1958, KIF11, KIF14, KIF15, KIF20B, KIT, KLF2, KLF4, KLF6, KNL1, KSR1, KYNU, L3MBTL4, LCP1, LDHA, LDLRAD3, LDLRAD4, LGALS1, LGALS3, LHFPL6, LIG1, LILRB4, LITAF, LMNA, LMNB1, LMO4, LPCAT3, LRIG1, LRMDA, LRRC75A, LRRC8C, LSP1, LST1, LY86, LYAR, LYN, LYZ, MAD2L1, MAFF, MALRD1, MALT1, MAMDC2, MAML2, MAN1A1, MANF, MAP2K1, MAP2K2, MAP3K8, MARCHF3, MARCKS, MARCKSL1, MAST4, MASTL, MBOAT2, MCL1, MCM3, MCM4, MCM5, MCM6, MCM7, MCOLN2, MCTP1, MCTP2, MDFIC, MDM2, MED12L, MEF2A, MEF2C, MEIS1, MELK, MGST1, MICAL2, MICOS10, MIF, MITF, MKI67, MLLT3, MMS22L, MND1, MNDA, MOB1B, MOB3B, MOK, MPC2, MPO, MPP7, MPST, MRPL12, MRPS34, MS4A3, MS4A6A, MT-CO2, MT-CO3, MT-ND5, MT1X, MT2A, MTHFD1L, MTSS1, MYADM, MYBL2, MYO1E, MYO1F, MYOF, NAA38, NAALADL2, NAMPT, NASP, NCAPG, NCAPG2, NCAPH, NDC1, NDC80, NDUFS5, NEDD4L, NEDD9, NEGR1, NETO2, NFIL3, NFKB1, NFKBIA, NFKBIZ, NHSL1, NIBAN1, NKAIN2, NKG7, NME1, NME4, NMNAT3, NOP10, NPDC1, NPW, NR4A1, NR4A2, NRG4, NRGN, NUCKS1, NUCLEOLIN, NUF2, NUSAP1, OASL, OAT, ODC1, ORC1, ORC6, OSBPL3, OSM, OTULINL, P2RY8, PA2G4, PAG1, PALD1, PALM2AKAP2, PAM, PAPSS2, PARP8, PCBP3, PCED1B, PCLAF, PCNA, PCSK5, PDE3B, PDE4A, PDE4B, PDE4D, PDE7A, PDGFD, PDIA6, PDLIM1, PDLIM5, PDZD8, PEAK1, PECAM1, PFN1, PHGDH, PHTF1, PIK3AP1, PIK3CD, PIK3R1, PIK3R5, PIP4K2A, PIP5K1B, PITPNC1, PKM, PLAC8, PLAGL1, PLAUR, PLCB1, PLD1, PLD4, PLEK, PLIN2, PLXDC2, PMAIP1, POLA1, POLE, POLE2, POLQ, POLR2L, POU2F2, PPIA, PPIF, PPM1H, PPM1L, PPP1R12B, PPP1R16B, PPP1R27, PRAG1, PRAM1, PRC1, PRDX1, PRDX2, PRELID1, PRIM2, PRKAR2B, PRKCA, PRKCB, PRKCE, PRKDC, PRKN, PROM1, PRR11, PRSS57, PRTN3, PSD3, PSTPIP2, PTK2, PTMA, PTMS, PTPRE, PTPRJ, PTPRM, PTTG1, PUDP, QTMAN, RAB11FIP1, RAB31, RAB32, RAD51AP1, RAD51B, RAN, RANBP1, RANBP17, RAP1GAP2, RAPGEF1, RASA3, RASAL2, RASGRP3, RASSF8, RBL1, RBM47, RCAN3, RCSD1, RETN, RETREG1, REXO2, RFX2, RFX3, RFX8, RGCC, RGS1, RGS18, RGS2, RHBDL3, RIF1, RIN2, RNASE2, RNASE3, RNF130, RNF150, RNF220, RNLS, RPL22L1, RPS6KA5, RRM1, RRM2, RTTN, RUNX2, RUNX3, S100A10, S100A11, S100A4, S100A6, S100A8, S100A9, S100Z, SAE1, SAMHD1, SAMSN1, SAT1, SBF2, SCPEP1, SDF2L1, SDK2, SEC24D, SEL1L3, SELL, SEMA4D, SERPINB1, SERPINB10, SERPINB8, SERPINB9, SERPINE2, SFMBT1, SFMBT2, SGPP1, SH3BGRL3, SH3BP5, SH3RF3, SHCBP1, SIPA1L1, SKA3, SKI, SLA, SLC12A6, SLC15A4, SLC16A10, SLC1A3, SLC22A15, SLC24A3, SLC2A13, SLC2A3, SLC2A5, SLC38A1, SLC39A11, SLC39A8, SLC41A2, SLC43A2, SLC44A1, SLC66A2, SLC7A5, SLC8A1, SLCO3A1, SMC1A, SMC2, SMC4, SMIM14, SMIM24, SMYD3, SNCA, SNRPG, SNTB1, SOCS3, SOD1, SORL1, SOS1, SOX4, SPC24, SPECC1, SPI1, SPINK2, SPIRE1, SPNS3, SPRED1, SPRED2, SPSB1, SRGAP1, SRGAP3, SRGN, SRM, SSX2IP, ST14, ST3GAL6, ST6GALNAC3, ST8SIA6, STARD13, STAT1, STAT4, STIL, STK32B, STK33, STMN1, STOX2, STXBP5, SUCLG2, SULF2, SUMF1, SUPT16H, SUPT3H, SVIL, SYNGR1, SYTL3, TACC3, TAF4B, TAFA2, TAMALIN, TANC1, TANC2, TASL, TBC1D32, TBC1D8, TCF4, TCF7L2, TDRD9, TENT5A, TESC, TEX14, TFDP1, TFPI, TFRC, TGFB1, TGFBR2, THBS1, TIGAR, TIMP1, TIPARP, TK1, TLE4, TMEM131L, TMEM141, TMEM14B, TMEM14C, TMEM164, TMPO, TMSB10, TMSB4X, TMTC2, TNFAIP3, TNFAIP8, TNFRSF10C, TNFRSF21, TNFSF13B, TOMM40, TOP2A, TOX, TPI1, TPK1, TPM4, TPSAB1, TPSB2, TPX2, TRERF1, TRIM24, TROAP, TSC22D3, TSPAN14, TSPOAP1, TST, TTC27, TTC28, TTC7A, TTK, TUBA1A, TUBA1B, TUBA1C, TUBA4A, TUBB, TUBB4B, TUBB6, TXK, TXNIP, TYMS, TYROBP, UBAC1, UBASH3B, UBE2C, UBE2E2, UBE2S, UGCG, UGGT2, UHRF1, UPP1, UROD, VASP, VCAN, VCL, VDR, VEGFA, VIM, VWDE, WDFY3, WDHD1, WDR49, WDR62, WDR76, WRN, WWC2, WWOX, XKR6, YBX1, ZBTB16, ZBTB20, ZCCHC7, ZEB1, ZEB2, ZFP36, ZFP36L1, ZFP36L2, ZFYVE28, ZGRF1, ZHX3, ZMYND8, ZNF331, ZNF367, ZNF438, ZNF503, ZNF704, ZNF804A, ZSWIM5, ZWINT
Column: 41588_2026_2751_MOESM4_ESM.xlsx-Table_S22_-_DEA_MP_Baseline-Supplementary_Table_22_Differential_Gene_Expression_Analysis_-Baseline_MUT_vs_Baseline_WT

Genes (958): ABCA1, ABCB1, ABCC4, ABCG1, ABHD17C, ABHD3, ABR, ABTB2, ABTB3, ACSL4, ACSM3, ACTB, ACTG1, ACTN1, ADAM28, ADARB1, ADGRE2, ADGRE5, ADGRG5, AFF2, AFF3, AHCYL2, AHNAK, AHR, AHSP, AIG1, AKAP13, AKR1C3, ALCAM, ALDH1A1, ALDH2, ANGPT1, ANKH, ANKRD6, ANLN, ANP32E, ANTXR2, ANXA1, ANXA2, AOAH, AP1S3, APBB2, APOC1, APOLD1, APP, AREG, ARHGAP10, ARHGAP11A, ARHGAP11B, ARHGAP21, ARHGAP25, ARHGAP26, ARHGAP31, ARHGAP32, ARID5B, ARL15, ARL6IP1, ASAP1, ASPM, ATAD2, ATAD5, ATF3, ATF7IP2, ATP10A, ATP10D, ATP11A, ATP2B1, ATP2C1, ATP5IF1, ATP5MC1, ATP5MC3, ATP8B4, AUTS2, AVP, AZU1, BAALC, BACH2, BAHCC1, BANK1, BARD1, BASP1, BBS9, BCL2, BEX1, BHLHE40, BICC1, BID, BIRC5, BLM, BLVRB, BMP2K, BOLA3, BRCA1, BRCA2, BRIP1, BTG2, BUB1, BUB1B, C12orf75, C1QBP, C1QTNF4, CA2, CABLES1, CACNB2, CACYBP, CALCRL, CALM2, CALN1, CALR, CAMK1D, CAMKMT, CARD11, CARMIL1, CASK, CAST, CAT, CCDC112, CCDC200, CCDC50, CCNB1, CCNB2, CCND3, CCSER1, CCT5, CCT6A, CD44, CD48, CD52, CD63, CD69, CD74, CD79B, CD83, CD96, CDC42BPA, CDC45, CDC6, CDCA4, CDCA5, CDK4, CDKN1A, CDKN2D, CDKN3, CDR2, CDT1, CEBPA, CEBPB, CEBPD, CELF2, CEMIP, CENPE, CENPF, CENPH, CENPK, CENPM, CENPN, CENPP, CENPU, CENPW, CENPX, CEP128, CEP152, CFD, CHAF1A, CHEK1, CHRM3, CHST11, CIITA, CIP2A, CIT, CITED2, CITED4, CKS1B, CKS2, CLDN10, CLEC11A, CLEC12A, CLSPN, CLU, COBLL1, COL23A1, COL24A1, CORO1A, COTL1, CPA3, CPPED1, CPQ, CPVL, CRACD, CRADD, CREB5, CRIM1, CRIP1, CRPPA, CRYBG1, CSF2RA, CSF3R, CSGALNACT1, CSKMT, CST3, CST7, CSTA, CTDSPL, CTNNAL1, CTNNBL1, CTSG, CTSZ, CXCL8, CXCR4, CYB5D2, CYBA, CYP7B1, CYRIA, CYTH3, CYTL1, DAAM1, DACH1, DAD1, DAPP1, DCLK2, DDI2, DDIT4, DENND1A, DEPTOR, DGKD, DHFR, DHRS3, DIAPH2, DIAPH3, DISC1, DIXDC1, DLG2, DNA2, DNAH14, DNAJA4, DNAJC6, DNAJC9, DNM3, DNMT1, DNPH1, DOCK1, DOCK10, DOCK3, DOCK4, DOCK5, DPH6, DPP10, DSCC1, DST, DTL, DTWD2, DTYMK, DUSP1, DUSP2, DUT, DYNC2H1, DYNLL1, E2F1, EBF4, ECT2, EEF1B2, EEPD1, EGR1, EIF3A, EIF5A, ELANE, ELL2, ELMO1, ELN, ELOVL6, ELOVL7, ELP4, EMILIN2, EMP1, EMP3, ENPP2, EPB41L2, EPB41L3, EPS8, EPSTI1, EREG, ERG, ESR1, ETV3, ETV6, EVI5, EXO1, EXOC6B, EXT1, F13A1, FABP5, FAM107B, FAM13A, FANCA, FANCC, FANCD2, FANCI, FBN2, FBXL20, FBXW7, FCER1G, FCGR2A, FCGRT, FCHSD2, FEN1, FER, FERMT3, FGD4, FGF13, FGFR1, FHIT, FHL1, FIGN, FKBP4, FLT3, FNDC3B, FOS, FOSB, FOSL1, FOSL2, FOXM1, FOXO1, FRY, FTH1, FXN, FYB1, GADD45A, GADD45B, GALC, GALNT14, GALNT3, GAPDH, GAS7, GATA2, GCNT2, GINS2, GLRX, GLRX5, GLUL, GMNN, GMPR, GNAI1, GNG2, GNG7, GPAT3, GPC6, GPHN, GPRIN3, GRAMD1B, GRB10, GRIP1, GRK3, GRK5, GSN, GSTP1, GTSE1, GTSF1, GXYLT2, GYPC, H1-0, H1-10, H1-2, H1-3, H1-4, H1-5, H2AC11, H2AC12, H2AC16, H2AC17, H2AC20, H2AC6, H2AX, H2AZ1, H3-3B, H3C2, H3C4, H4C3, HAVCR2, HBA1, HBA2, HBB, HBD, HBEGF, HBG1, HBG2, HCK, HCST, HDAC9, HEBP1, HELLS, HERPUD1, HFM1, HGF, HIP1, HIVEP3, HLA-DPA1, HLA-DPB1, HLA-DQB1, HLA-DRA, HLA-DRB1, HLTF, HMBS, HMGA1, HMGB1, HMGB2, HMGN2, HMGN5, HNRNPA2B1, HNRNPAB, HNRNPLL, HOPX, HPGDS, HRH2, HSP90AA1, HSP90AB1, HSP90B1, HSPA1A, HSPA5, HSPA8, HSPD1, HSPE1, HSPH1, ID1, ID2, IER2, IER3, IFI6, IFITM3, IGF2R, IGFBP2, IGFBP7, IGLL1, IKZF2, IL1RAP, IMMP2L, INPP4B, IQCJ-SCHIP1, IRF1, ISG15, ISOC2, ITGA9, ITGB2, ITGB8, ITM2C, ITPR2, JAZF1, JUN, JUNB, KAZN, KCNQ5, KHDRBS2, KHDRBS3, KIAA0825, KIAA1328, KIAA1958, KIF11, KIF14, KIF15, KIF20B, KIT, KLF6, KLHL13, KNL1, KSR1, KYNU, L3MBTL4, LCP1, LDHA, LDLRAD4, LEPR, LGALS1, LHFPL6, LIG1, LIN7A, LITAF, LMNA, LMNB1, LMO4, LPCAT3, LRIG1, LRMDA, LRRC75A, LRRC8C, LSP1, LST1, LXN, LYAR, LYN, LYZ, MACC1, MAD2L1, MAFF, MAGI3, MAK, MALRD1, MALT1, MAMDC2, MAML2, MAN1A1, MANF, MAP2K1, MAP2K2, MAP3K8, MARCHF3, MARCKS, MARCKSL1, MAST4, MASTL, MBOAT2, MCL1, MCM10, MCM3, MCM4, MCM5, MCM6, MCM7, MCTP1, MCTP2, MDFIC, MDK, MDM2, MECOM, MED12L, MEF2A, MEF2C, MEIS1, MELK, MGST1, MICAL2, MICOS10, MIF, MIMS2, MKI67, MLLT3, MMRN1, MMS22L, MND1, MNDA, MOB1B, MOB3B, MOK, MPC2, MPO, MPP7, MPST, MRPL12, MRPS34, MS4A3, MT-CO2, MT-CO3, MT-ND5, MT2A, MTHFD1L, MXD3, MYADM, MYBL2, MYC, MYO1D, MYO1E, MYO1F, MZB1, NAA38, NAALADL2, NAMPT, NASP, NAV1, NBEA, NCALD, NCAPG, NCAPG2, NCAPH, NDC1, NDC80, NDUFS5, NEDD4L, NEDD9, NEGR1, NEK10, NETO2, NFIA, NFIL3, NFKB1, NFKBIA, NFKBIZ, NHSL1, NIBAN1, NKAIN2, NKG7, NME1, NME4, NMNAT3, NOP10, NPDC1, NPW, NR4A1, NR4A2, NR4A3, NRG4, NRGN, NUCKS1, NUCLEOLIN, NUF2, NUSAP1, OASL, OAT, ODC1, ORC1, ORC6, OSBPL3, OSM, OTULINL, P2RY8, PA2G4, PAG1, PALM2AKAP2, PAM, PARD3B, PARP8, PCBP3, PCLAF, PCNA, PCSK5, PDE3B, PDE4B, PDE4D, PDE7A, PDGFD, PDIA6, PDLIM1, PDLIM5, PDZD2, PDZD8, PEAK1, PECAM1, PFN1, PHGDH, PHTF1, PIK3AP1, PIK3CD, PIK3R1, PIK3R5, PIP4K2A, PIP5K1B, PITPNC1, PKM, PLAC8, PLAGL1, PLAUR, PLCB1, PLCB4, PLD1, PLD4, PLEK, PLIN2, PLXDC2, PMAIP1, POLA1, POLE, POLE2, POLQ, POLR2L, POU2F2, PPIA, PPIF, PPM1H, PPM1L, PPP1R12B, PPP1R16B, PPP1R9A, PPP2R3A, PRAG1, PRAM1, PRC1, PRDX1, PRDX2, PRELID1, PREX2, PRIM2, PRKAR2B, PRKCA, PRKCB, PRKCE, PRKDC, PRKG1, PRKN, PROM1, PRR11, PRR16, PRSS57, PRTN3, PSD3, PSTPIP2, PTK2, PTMA, PTMS, PTPN14, PTPRD, PTPRE, PTPRJ, PTPRM, PTTG1, PXDN, QTMAN, RAB11FIP1, RAB27B, RAB31, RAB32, RAD51AP1, RAD51B, RAN, RANBP1, RANBP17, RAP1GAP2, RAPGEF1, RAPGEF5, RASA3, RASAL2, RASGRP3, RASSF8, RBL1, RBM47, RBPMS, RCAN3, RCSD1, RETN, REXO2, RFX2, RFX3, RFX8, RGCC, RGS18, RGS2, RHEX, RIF1, RNASE2, RNASE3, RNF130, RNF150, RNF220, RPL22L1, RPS6KA2, RPS6KA5, RRM1, RRM2, RTTN, RUNX2, RUNX3, S100A10, S100A11, S100A4, S100A6, S100Z, SAE1, SAMD4A, SAMHD1, SAMSN1, SAT1, SBF2, SCD5, SDF2L1, SDK2, SEC24D, SEL1L3, SELL, SEMA4D, SERPINB1, SERPINB10, SERPINB8, SERPINE2, SFMBT2, SGPP1, SH3BGRL3, SH3BP5, SHCBP1, SHROOM4, SIPA1L1, SKA3, SKI, SLC12A6, SLC15A4, SLC16A10, SLC1A3, SLC22A15, SLC24A3, SLC2A13, SLC2A3, SLC2A5, SLC38A1, SLC39A11, SLC39A8, SLC40A1, SLC43A2, SLC44A1, SLC66A2, SLC7A5, SLCO3A1, SLCO5A1, SMC1A, SMC2, SMC4, SMIM14, SMIM24, SMYD3, SNCA, SNRPG, SNTB1, SOCS3, SOD1, SORL1, SOS1, SOX4, SPC25, SPECC1, SPI1, SPINK2, SPIRE1, SPNS3, SPRED1, SPRED2, SPSB1, SRGAP3, SRGN, SRM, SSX2IP, ST3GAL6, ST8SIA6, STARD9, STAT1, STAT4, STIL, STK32B, STK33, STMN1, STON2, STOX2, STXBP5, SUCNR1, SUMF1, SUPT16H, SUPT3H, SVIL, SYNGR1, SYT1, SYTL3, TACC3, TAF4B, TAFA2, TAMALIN, TANC1, TANC2, TASL, TBC1D32, TCF4, TCF7L2, TENT5A, TESC, TEX14, TFDP1, TFPI, TFRC, TGFB1, TGFBR2, TIGAR, TIMP1, TIPARP, TK1, TLE4, TMEM131L, TMEM141, TMEM14B, TMEM14C, TMEM163, TMEM164, TMPO, TMSB10, TMSB4X, TMTC2, TNFAIP3, TNFAIP8, TNFRSF10C, TNFRSF21, TNFSF13B, TNIK, TOMM40, TOP2A, TOX, TPI1, TPK1, TPM1, TPM4, TPSAB1, TPSB2, TPST1, TPX2, TRERF1, TRH, TRIM24, TSC22D3, TSPAN14, TSPAN5, TSPOAP1, TST, TTC27, TTC28, TTC7A, TTK, TUBA1A, TUBA1B, TUBA1C, TUBB, TUBB4B, TUBB6, TXNIP, TYMS, TYROBP, UBAC1, UBASH3B, UBE2E2, UBE2S, UGGT2, UHRF1, UPP1, UROD, VASP, VCL, VEGFA, VIM, VWDE, WDFY3, WDHD1, WDR49, WDR62, WDR76, WRN, WWC2, WWOX, XKR6, YBX1, ZBTB16, ZBTB20, ZC4H2, ZCCHC7, ZEB1, ZEB2, ZFP36, ZFP36L1, ZFP36L2, ZFYVE28, ZGRF1, ZHX3, ZMYND8, ZNF331, ZNF367, ZNF438, ZNF704, ZNF804A, ZSWIM5, ZWINT
Column: 41588_2026_2751_MOESM4_ESM.xlsx-Table_S22_-_DEA_NP_Baseline-Supplementary_Table_22_Differential_Gene_Expression_Analysis_-Baseline_MUT_vs_Baseline_WT

Genes (994): ABCA1, ABCB1, ABCC4, ABCG1, ABHD17C, ABHD3, ABR, ABTB3, ACSL4, ACSM3, ACTB, ACTG1, ADAM19, ADAM28, ADARB1, ADCY9, ADGRE2, ADGRE5, ADGRG5, ADGRL3, AFF3, AHCYL2, AHNAK, AHR, AIG1, AKAP13, AKAP19, AKR1C3, ALCAM, ALDH1A1, ALDH2, ALOX5, ALOX5AP, AMMECR1, ANGPT1, ANK3, ANLN, ANP32E, ANTXR2, ANXA1, ANXA2, AOAH, AP1S3, APOLD1, APP, AREG, ARHGAP10, ARHGAP11A, ARHGAP11B, ARHGAP21, ARHGAP24, ARHGAP25, ARHGAP26, ARHGAP31, ARHGAP32, ARHGAP42, ARHGEF12, ARID5B, ARL15, ARL4C, ARL6IP1, ARSI, ASAP1, ASF1B, ASPM, ATAD2, ATAD5, ATF3, ATF7IP2, ATP10A, ATP10D, ATP11A, ATP2B1, ATP2C1, ATP5IF1, ATP5MC1, ATP5MC3, ATP8B4, AURKB, AUTS2, AVP, BAALC, BACH2, BAHCC1, BANK1, BARD1, BASP1, BCAR3, BCL2, BHLHE40, BICC1, BID, BIRC5, BLK, BLM, BLNK, BLVRB, BMP2K, BOLA3, BRCA1, BRCA2, BRIP1, BTG2, BUB1, BUB1B, C12orf75, C1QBP, CACNB4, CACYBP, CALCRL, CALM2, CALR, CAMK1D, CAMK2D, CAMKMT, CARD11, CARMIL1, CASK, CAST, CAT, CCDC112, CCDC150, CCDC200, CCDC50, CCDC7, CCNA2, CCNB2, CCND3, CCNE2, CCSER1, CCT5, CCT6A, CD36, CD44, CD48, CD52, CD63, CD69, CD74, CD79A, CD79B, CD83, CD86, CDC20, CDC25C, CDC42BPA, CDC45, CDC6, CDCA2, CDCA4, CDCA5, CDCA8, CDH1, CDK1, CDK4, CDKN1A, CDKN1C, CDKN2D, CDKN3, CDR2, CDT1, CELF2, CENPE, CENPF, CENPH, CENPK, CENPM, CENPN, CENPP, CENPU, CENPW, CENPX, CEP112, CEP128, CEP152, CEP55, CHAF1A, CHEK1, CHST11, CIB2, CIITA, CIP2A, CIT, CITED2, CITED4, CKAP2L, CKB, CKS1B, CKS2, CLEC11A, CLEC12A, CLEC4C, CLSPN, CNKSR3, COBLL1, COL24A1, CORO1A, COTL1, CPED1, CPPED1, CPQ, CPVL, CRACD, CRADD, CRIM1, CRIP1, CRYBG1, CSF2RA, CSF2RB, CSF3R, CSGALNACT1, CST3, CTDSPL, CTNNAL1, CTNNBL1, CTSG, CTSZ, CUBN, CUX2, CXCR4, CYBA, CYBB, CYP46A1, CYRIA, CYTH3, CYTH4, DAAM1, DACH1, DAD1, DAPP1, DCLK2, DDI2, DDIT4, DENND1A, DGKD, DHFR, DHRS3, DIAPH2, DIAPH3, DISC1, DLGAP5, DNA2, DNAH14, DNAJC6, DNAJC9, DNMT1, DNPH1, DOCK1, DOCK10, DOCK3, DOCK4, DOCK5, DPH6, DPP10, DSCC1, DST, DTL, DTWD2, DTX4, DTYMK, DUSP1, DUSP2, DUSP4, DUSP5, DUSP6, DUT, DYNLL1, E2F1, E2F2, E2F7, E2F8, ECE1, ECT2, EEF1B2, EEPD1, EIF3A, EIF5A, ELL2, ELMO1, ELOVL6, ELOVL7, ELP4, EMILIN2, EMP3, ENPP2, EPB41L2, EPB41L3, EPHB1, EPSTI1, EREG, ESCO2, ESR1, ETV3, ETV6, EVI5, EXO1, EXOC6B, EXT1, FABP5, FAM107B, FAM111B, FAM13A, FANCA, FANCC, FANCD2, FANCI, FBXL20, FBXO5, FBXW7, FCER1A, FCER1G, FCGRT, FCHSD2, FCRLA, FECH, FEN1, FER, FERMT3, FGF13, FHIP1A, FHIT, FHL1, FKBP4, FLT3, FMN1, FNDC3B, FOS, FOSB, FOSL1, FOSL2, FOXM1, FOXO1, FRY, FTH1, FYB1, GADD45A, GADD45B, GALC, GALNT3, GAPDH, GAS7, GCNT2, GFRA1, GINS2, GLRX, GLRX5, GLT1D1, GLUL, GMNN, GMPR, GNAI1, GNG2, GNG7, GPHN, GPR137C, GPR155, GPR183, GPRIN3, GRAMD1B, GRB10, GRIP1, GRK3, GSN, GSTP1, GTSE1, GTSF1, GXYLT2, GYPC, GZMB, H1-0, H1-10, H1-2, H1-3, H1-4, H1-5, H2AC11, H2AC12, H2AC13, H2AC14, H2AC16, H2AC17, H2AC20, H2AC6, H2AX, H2AZ1, H2BC11, H2BC9, H3-3B, H3C10, H3C2, H3C4, H3C7, H3C8, H4C3, H4C8, H4C9, HAVCR2, HBB, HCK, HCST, HDAC9, HDX, HEBP1, HELLS, HERPUD1, HES4, HES6, HHIP, HIP1, HIVEP3, HJURP, HLA-DPA1, HLA-DPB1, HLA-DQA1, HLA-DQB1, HLA-DRA, HLA-DRB1, HLTF, HMGA1, HMGB1, HMGB2, HMGN2, HMMR, HNRNPA2B1, HNRNPAB, HS3ST1, HSP90AA1, HSP90AB1, HSP90B1, HSPA5, HSPA8, HSPD1, HSPE1, HSPH1, ICAM1, ID1, ID2, IER2, IFIT2, IGF2R, IGFBP7, IGLL1, IKZF2, IL10RA, IL1RAP, IL2RA, IMMP2L, INCENP, INPP4B, IPCEF1, IQCJ-SCHIP1, IRF1, IRF4, IRF8, ISG15, ISOC2, ITGA2B, ITGA9, ITGAL, ITGB2, ITGB7, ITGB8, ITM2C, ITPR2, JAML, JAZF1, JCHAIN, JUN, JUNB, KCNE5, KCNK1, KCNK10, KCNQ5, KHDRBS2, KIAA1328, KIAA1958, KIF11, KIF14, KIF15, KIF18B, KIF20B, KIF23, KIF2C, KIF4A, KIFC1, KIT, KLF4, KLF6, KLHL13, KNL1, KSR1, KYNU, L3MBTL4, LCP1, LDHA, LDLRAD4, LGALS1, LGMN, LIG1, LILRA4, LILRB4, LITAF, LMNA, LMNB1, LMO4, LPAR1, LPCAT3, LRIG1, LRMDA, LRRC75A, LRRC8C, LSP1, LST1, LTB, LY86, LYAR, LYN, LYZ, MACC1, MAD2L1, MAGI3, MALRD1, MALT1, MAML2, MAN1A1, MANF, MAP2K1, MAP2K2, MAP3K8, MARCHF1, MARCHF3, MARCKS, MARCKSL1, MASTL, MBOAT2, MCL1, MCM10, MCM3, MCM4, MCM5, MCM6, MCM7, MCOLN2, MCTP1, MCTP2, MDFIC, MDK, MDM2, MED12L, MEF2A, MEF2C, MEIS1, MELK, MICAL2, MICOS10, MIF, MIMS2, MKI67, MLLT3, MMRN1, MMS22L, MND1, MOB1B, MOB3B, MPC2, MPEG1, MPO, MPST, MROH8, MRPL12, MRPS34, MS4A4E, MT-CO2, MT-CO3, MT-ND5, MT2A, MTHFD1L, MXD3, MYADM, MYBL2, MYH10, MYLK, MYO1E, MYO1F, MZB1, NAA38, NAALADL2, NAMPT, NASP, NBEA, NCALD, NCAPG, NCAPG2, NCAPH, NDC1, NDC80, NDUFS5, NEDD4L, NEDD9, NEGR1, NEK2, NFIL3, NFKB1, NFKBIA, NFKBIZ, NHSL1, NIBAN1, NIBAN3, NKAIN2, NKG7, NME1, NME4, NOP10, NR4A1, NR4A2, NR4A3, NRG4, NRGN, NRP1, NUCKS1, NUCLEOLIN, NUF2, NUSAP1, OAT, ODC1, ORC1, ORC6, OSBPL3, OTULINL, P2RY14, P2RY6, P2RY8, P3H2, PA2G4, PACSIN1, PAG1, PALD1, PALM2AKAP2, PAM, PARP8, PBK, PCBP3, PCDH9, PCED1B, PCLAF, PCNA, PDE3B, PDE4A, PDE4B, PDE4D, PDE7A, PDGFD, PDIA6, PDLIM1, PDLIM5, PDZD8, PEAK1, PECAM1, PFN1, PHEX, PHGDH, PHLDB2, PHTF1, PIK3AP1, PIK3CD, PIK3R1, PIK3R5, PIP4K2A, PITPNC1, PKIA, PKM, PLAC8, PLAGL1, PLAUR, PLCB1, PLCB4, PLD4, PLEK, PLIN2, PLK2, PLXDC2, PLXNA4, PMAIP1, POLA1, POLE, POLE2, POLQ, POLR2L, POU2F2, PPIA, PPIF, PPM1L, PPP1R12B, PPP1R14A, PPP1R16B, PPP2R2B, PRAG1, PRC1, PRDX1, PRDX2, PRELID1, PRIM2, PRKAR2B, PRKCA, PRKCB, PRKCE, PRKDC, PROC, PRR11, PRSS57, PRTFDC1, PSTPIP2, PTK2, PTMA, PTMS, PTPRD, PTPRE, PTPRJ, PTPRS, PTTG1, PUDP, QTMAN, RAB11FIP1, RAB27B, RAB31, RAB32, RACGAP1, RAD51, RAD51AP1, RAD51B, RAN, RANBP1, RANBP17, RAP1GAP2, RAPGEF1, RASA3, RASD1, RBL1, RBM47, RBMS3, RBPMS, RCAN3, RCSD1, RETREG1, REXO2, RFX2, RFX3, RFX8, RGCC, RGL1, RGS1, RGS16, RGS2, RHBDL3, RHEX, RIF1, RIPOR3, RNF130, RNF220, RNLS, RORA, RPL22L1, RPS6KA2, RPS6KA5, RRM1, RRM2, RTKN2, RTTN, RUBCNL, RUNX2, RUNX3, S100A10, S100A11, S100A4, S100A6, SACK1D, SAE1, SAMD12, SAMHD1, SAMSN1, SAT1, SBF2, SCD5, SCPEP1, SCT, SDF2L1, SDK2, SEC24D, SEL1L3, SELL, SEMA3C, SEMA4D, SERPINB1, SERPINB8, SERPINB9, SERPINE2, SETBP1, SFMBT1, SFMBT2, SGPP1, SH3BGRL3, SH3BP5, SH3RF3, SHCBP1, SHD, SIGLEC6, SIPA1L1, SKA3, SKI, SLC12A6, SLC15A4, SLC16A10, SLC24A3, SLC2A1, SLC2A13, SLC2A3, SLC35F3, SLC38A1, SLC39A11, SLC39A8, SLC41A2, SLC43A2, SLC44A1, SLC66A2, SLC7A11, SLC7A5, SLC8A1, SLCO3A1, SMC1A, SMC2, SMC4, SMIM14, SMIM24, SMPD3, SMYD3, SNCA, SNRPG, SNTB1, SOCS3, SOD1, SORL1, SOS1, SOX4, SOX5, SPC24, SPC25, SPECC1, SPI1, SPIB, SPINK2, SPNS3, SPOCK3, SPRED2, SPSB1, SRGAP3, SRGN, SRM, SSX2IP, ST14, ST3GAL6, STARD9, STAT1, STAT4, STIL, STK32B, STMN1, STXBP5, SUCLG2, SULF2, SUMF1, SUPT16H, SUPT3H, SVIL, SYCP2L, SYNE2, SYNGR1, SYTL3, TACC3, TAF4B, TAMALIN, TANC1, TANC2, TASL, TBC1D32, TBC1D8, TCF4, TCF7L2, TENT5A, TESC, TEX14, TFDP1, TFPI, TFRC, TGFB1, TGFBI, TGFBR2, THBD, TIAM1, TIGAR, TIMP1, TIPARP, TK1, TLE1, TLE4, TMEM117, TMEM131L, TMEM141, TMEM14B, TMEM14C, TMEM164, TMPO, TMSB10, TMSB4X, TNFAIP3, TNFAIP8, TNFRSF21, TNFSF13B, TNNI2, TOMM40, TOP2A, TOX, TPI1, TPM2, TPM4, TPST1, TPX2, TRERF1, TRIM2, TRIM24, TROAP, TSC22D3, TSPAN14, TSPOAP1, TTC27, TTC28, TTC7A, TTK, TTN, TUBA1A, TUBA1B, TUBA1C, TUBB, TUBB4B, TUBB6, TXNIP, TYMS, TYROBP, UBAC1, UBASH3B, UBE2C, UBE2E2, UBE2S, UBE2T, UGCG, UHRF1, UNG, UPP1, UROD, UST, VASH2, VASP, VCL, VIM, VPREB1, WDFY3, WDHD1, WDR49, WDR62, WDR76, WNT9A, WRN, WWOX, XKR6, XRCC2, YBX1, ZBTB20, ZC3H12B, ZC4H2, ZCCHC7, ZEB1, ZEB2, ZFP36, ZFP36L1, ZFP36L2, ZFYVE28, ZGRF1, ZHX3, ZMYND8, ZNF331, ZNF367, ZNF438, ZNF704, ZNF804A, ZWINT
Column: 41588_2026_2751_MOESM4_ESM.xlsx-Table_S22_-_DEA_pDCP_Baseline-Supplementary_Table_22_Differential_Gene_Expression_Analysis_-Baseline_MUT_vs_Baseline_WT

Paper: PMC13754601 (part 10 of 19)
